Gene lists read by software from the paper's tables and supplementary files (Rummagene). Names were converted to human gene symbols, whatever the organism studied; row order is not kept.

Genes (7): ACSL4 FTH1 FTL GPX4 HMOX1 SLC7A11 TFRC
Column: 12989_2024_579_MOESM1_ESM.docx-2-Gene_name

Paper: PMC10983742
